Paper: PMC7724795
Source: Rummagene, which extracts columns of genes from supplementary tables. Genes are given as human symbols even where the study used another organism, and not in the table's order.

Column: 12957_2020_Article_2070.nxml--Description
Caption: of tumor-infiltrating immune cell markers were positively correlated with FSTL1 expression in GC (Table **4**)  Correlation analysis between FSTL1 and related gene markers of immune cellsCorCD8+ T cellCD8BT cell (general)CD3ECD2B cellCD79AMonocyteCD115 (CSF1R)TAMCD68IL10M1 MacrophageIRF5M2 MacrophageVSIG4MS4A4ANeutrophilsCD11b (ITGAM)CCR7Natural killer cellKIR2DL3KIR2DL4KIR3DL1KIR3DL2KIR3DL3KIR2DS4Dendritic cellHLA-DQB1HLA-DRAHLA-DPA1BDCA-1 (CD1C)BDCA-4 (NRP1)CD11c (ITGAX)Th1STAT4STAT1IFN-γ (IFNG)TNF-α (TNF)Th2STAT6STAT5AIL13TfhIL21Th17IL17ATregCCR8STAT5BTGFβ (TGFB1)T cell exhaustionCTLA4LAG3TIM-3 (HAVCR2)GZMB
Genes (32): CCR7 CCR8 CD2 CD3E CD68 CD79A CD8B CTLA4 GZMB HLA-DPA1 HLA-DQB1 HLA-DRA IL10 IL13 IL17A IL21 IRF5 KIR2DL3 KIR2DL4 KIR2DS4 KIR3DL1 KIR3DL2 KIR3DL3 LAG3 MS4A4A STAT1 STAT4 STAT5A STAT5B STAT6 STIM1 VSIG4

Column: 12957_2020_2070_MOESM2_ESM.docx-0-Gene_markers
Caption: using GEPIA database. Findings from the GEPIA database were consistent with the TIMER database (**Supplementary Table 1**)  Additional file 2: Supplementary Table 1. Correlation analysis between FSTL1 and the related gene markers of monocyte and macrophages by GEPIA
Genes (8): CCL2 CD163 CD68 CD86 IL10 IRF5 MS4A4A VSIG4
